Paper: PMC8885993 (part 2 of 2)
Source: Rummagene, which extracts columns of genes from supplementary tables. Genes are given as human symbols even where the study used another organism, and not in the table's order.

Column: Table3.XLSX-sup-limma-Unnamed_45
Caption: Click here for additional data file
Genes (1463): NXPE3, CTSW, PLCXD3, ADAMTS3, FCGR2B, AFF2, TCF4, CERKL, PEAK3, KRT1, CLEC6A, NME1-NME2, CYP1B1, CHRNB2, SRPX, ITGB3, KCNJ3, PLEK, ADCYAP1, ARSB, SEMA3D, ADH1A, HK3, WNT9B, ABCG2, SCG2, COL6A3, CLEC4D, PRKAR2B, GC, ANKS1B, GAB3, TRAT1, CD1C, LILRB2, PLXDC2, CNTN6, ADAMTS8, DOCK10, NLRP7, TNIP3, C1QB, GCSAML, LMOD1, DCN, CHST9, SYT8, PRG4, LILRA5, RAB23, CD4, NGFR, IGSF9, CPXM2, MNDA, DCSTAMP, FA2H, PAMR1, UNC13C, CD36, IRF4, CEACAM4, CNR2, CLEC12A, CALD1, CD3D, PDE3A, FOXH1, CNTNAP5, MAP1B, STAB2, GPR18, PHYHIPL, MOGAT2, TRPM3, SERTM1, HS6ST2, MEF2C, NLRC4, CCL3, HECW2, EVC, MIF, SIGLEC6, LRRC18, KLHL34, KLRC4-KLRK1, MRO, HMGCLL1, SIGLEC7, ITGAL, CLEC9A, LRFN5, BTK, RIMS1, PTCRA, GPRIN3, CMA1, A2M, SEMA3G, TEK, LRRN3, PDE4C, SLC4A10, TSPAN11, CCIN, CASS4, SLC7A2, LRRK2, CLIC2, CACNA1B, DGKB, SASH3, FBN2, PLCL1, VASH2, DLG2, SIGLEC1, OVCH1, FILIP1L, NECTIN4, CD200R1, RTP5, S100Z, SLC26A9, KHDRBS2, FCRL2, MDGA2, IL21R, MAMDC2, NEFH, IL24, GDF6, CD300LB, OGN, TENM2, HCK, TGFB3, APLNR, CSF3R, TUB, HLA-DQB1, HRH4, C1orf162, FAT3, RUNDC3B, ABCC9, FCMR, FASLG, ADAMTS1, MS4A7, GPR171, SERPINF1, ZNF385B, KL, LRRC4C, CALHM6, ALOX5AP, ZIK1, FCN3, CCDC178, SCN11A, HCAR2, S100A14, PDGFRA, PLXNC1, ANKRD44, CCL19, CYRIA, NEXMIF, VSIG1, PRRX1, DQX1, KCTD16, MADCAM1, FBLN5, TMEM196, CALHM5, PDK4, ADGRE3, KCTD8, MBOAT4, IDO2, DAZL, CELF2, SIRPB2, F2R, ANO4, ANO3, ARHGAP9, MRPS24, CCL22, XKR7, ADAP1, ASXL3, APOBEC3H, SVEP1, LILRA4, FYB1, NKAPL, IL2RA, NAIP, GIMAP6, UNC5C, ADAMDEC1, CXCL13, PDE4B, SLC16A12, FPR3, CYP3A5, ITGAM, TMEM52B, ARHGAP30, SCN7A, CLNK, FAM135B, CLEC1B, S100A12, NRK, CCL4, KCNK3, THBS1, NKG7, FAM124A, ZNF518B, NCKAP1L, DSEL, GNG2, TFF1, ECHDC3, GPR183, FILIP1, COL25A1, RBMS3, SLCO4C1, STAT4, TLR6, APOH, SLC9A9, COL15A1, IGFBPL1, PTX3, KCNS2, ADAM22, ELN, HAGHL, MYH11, DLC1, MIA2, BOC, FAM133A, TRIM9, NUAK1, GTSF1, MAP3K15, OTOGL, BMP6, SLC9A3, MUSK, OLAH, KCNV1, GLRA1, VIT, DPYSL5, STXBP5L, CD302, P2RY1, NLGN1, CCL4L1, TNXB, C16orf54, KCNK13, PIK3CG, FCRL6, MFAP4, CACNA1G, EDNRB, EMCN, GRIA4, SYNC, LMO3, PRKCQ, KCNE4, ADAMTSL1, JCHAIN, CPVL, SPN, FCER2, NTF4, TMEM255A, ATP1A2, TCL1A, CHRDL2, TTC24, HLA-DPB1, ITPR1, GIMAP1, CD1B, OSR1, PEG3, CCL21, TCEAL5, DPYS, C3AR1, RASGRF2, ACKR1, FCRL1, SPON1, MERTK, FLG, PCDH19, SPACA4, SPANXD, OLFML1, HTR2A, BCHE, CD3G, AQP4, DOCK2, PAPPA, SORCS2, HCLS1, ARL11, PTPRQ, CD226, KCNH7, CTSG, WAS, CD1E, SLC51B, LILRB3, CD28, GPR142, EFNA3, PTGS1, CD200, CD37, ABCA6, SLA2, GPX3, ANK2, GREM1, CSF3, PTK6, NUDT10, TRPM6, NPHS1, CFP, FCGR2A, CD2, CORO1A, SIGLEC8, NID2, MAP1A, CXCL17, KCND2, NMU, RAB39A, TRIM58, TBX21, GFRA2, H2AC7, CCL17, SEMA5A, NTRK3, DYNLT5, MPO, STAC, EBI3, HMCN1, ZNF676, KDR, CXCR2, NME8, FOSB, FOXP3, SERPINI2, COL3A1, SDK2, MAPK4, CX3CR1, SUSD3, CCDC80, LRRC2, RASSF8, SAPCD1, AARD, ABI3BP, RTL3, REG3G, CD69, FABP4, RASSF7, GAS1, NRCAM, RNASE6, PRICKLE1, TAGAP, LAIR1, BICDL2, NUGGC, SIRPG, RSPO2, STUM, SMAD9, ST6GALNAC3, RGS22, CES1, IL10, TMTC1, CXCL9, FCGR1A, TAGLN3, ITPRIPL1, NPR1, SCARA3, PTPN5, TNFRSF13B, PLXNA4, CD79B, RELN, TEX11, NRXN1, ASB2, ZNF521, KRT16, TSPAN2, CST7, CCL8, DDX25, C19orf38, TDRD12, ADGRB3, ELAVL4, TENM3, LAX1, CRYBB1, SPTA1, LGSN, TNFAIP3, CALCR, SIGLEC11, IL22RA2, FOLR2, CD1D, FLRT2, TPGS1, FGL2, KCNE1, C4B, CPED1, AMN, FERMT2, GRAP, RSPO3, CCN2, GZMH, SAMSN1, ZNF804A, ZIC2, CD40LG, HDC, IGLL5, ARHGEF6, KMO, AIF1, SCN2B, H3C4, TMEM119, CD52, MALRD1, KCNB2, COL14A1, NCF1, FCN1, GPNMB, VPREB3, ASGR2, ACSM5, AKAP6, ST8SIA6, RASAL3, B3GALT2, CHI3L2, PLPPR4, BEND4, TDRD1, ZNF99, HMX3, PDZRN4, PGM5, COL21A1, UNC80, TMOD1, ITGA4, FAM169A, MEOX2, CLDN11, DRP2, HSF4, KISS1, CD27, ENPP6, UGT1A7, RHOJ, ABCB1, GPR84, ANKRD33B, SPOCK2, LDB2, IL1R1, GHRL, TASL, LRRC25, RGS18, HAS1, FBLN1, ECM2, COLEC12, MSR1, PI15, CD86, CD5, GASK1A, PHLDB2, UNC5D, IDO1, TMEM132D, CD8A, CCR8, AMH, NICOL1, CNKSR2, IRX5, ACSL6, CCL18, CYTH4, PITX1, HLA-DMB, CSF1R, ADH1B, KCNT2, DTNA, IL12RB2, NRXN3, MOXD1, CXCL10, NCR3, CLEC4G, SLAMF1, LRCH2, C16orf89, CORO2B, CXCR5, FOXP2, LRRC26, BIRC7, LCN10, SELP, ITGAD, CD19, NCAM1, CLDN18, LSAMP, KIT, GPR15, PODN, CD209, CYTIP, PCSK1, GLP2R, TERT, COL6A5, CLVS2, ZNF208, PCDH17, GABRP, RAB39B, TIAM1, GUCA2A, GREM2, RNF180, DMGDH, KRT222, CD300LF, CCR5, CD96, SLC8A1, THBS4, UCHL1, LRRTM2, PPP1R16B, MYOCD, MYT1L, BEND6, ANGPT1, NEGR1, ADAMTSL3, HGF, CIBAR2, KCNA2, GIMAP7, C1S, GALNT13, XKR4, P2RY8, FCGR3B, PLA2G7, AGXT2, TIFAB, TNFSF18, LAMA2, GPR82, SHROOM4, XCL2, DCC, BCL2A1, BACH2, EYA4, NHSL2, TOX, EVI2A, AR, PRKCB, GPR141, P2RX5, SHISAL1, JPH4, RUNX1T1, MEOX1, LHFPL6, CD244, ZFHX4, LRRC8C, HAVCR1, LTA, CYSLTR1, SETBP1, CCL14, TFEC, IGSF6, COL6A6, DIRAS2, TGFBR3, MROH6, NPSR1, PRSS56, ADAM12, CCDC141, RCSD1, IL5RA, SFTPA1, SYT6, GPR65, MPEG1, TMEM236, CA9, PRF1, FCGR3A, AQP9, TNFSF13B, GMFG, WASF3, ASPA, C7, HLA-DPA1, CHIT1, FAM13C, NLRP3, LST1, TNFRSF9, FAM171B, RNASE2, NTSR1, BCL2, LEP, MS4A2, SRGN, HAS2, SLCO1C1, CLEC10A, CDHR1, PNLIPRP1, MSRB3, CADM3, KCNB1, GALNT16, TNNT3, CCR7, NOS1, TBL1Y, VSTM2A, GXYLT2, CBLN4, TSHR, HCAR3, MAN1C1, TLL1, SIRPB1, IL16, NLGN4X, CD33, PLIN1, CDK15, MYBPC2, DNASE1L3, KIR2DL3, SHD, LILRA6, CRTAM, EPHA3, ELMO1, MT1H, CYBB, SGK1, PPP1R16A, TDO2, MRC1, DCX, NFAM1, ALDH1L2, DDR2, RASSF2, PAK3, TSPAN7, SIT1, APBB1IP, CH25H, PRUNE2, SPIRE2, ITK, PTGIS, SCRG1, TMEM100, GRAP2, CCDC69, P2RX1, HLA-DQA2, HEATR9, KIF5C, EBF3, ALPL, SLC17A6, SCN4A, HSPB6, PLA2G2D, FSTL1, GZMK, CLEC1A, MEFV, HPGDS, RORB, HS6ST3, GZMM, GDF10, ADH4, ZNF135, SCIMP, CLMP, MYOC, FAM107A, FLT3, IL36R, GASK1B, ADAMTS19, HTR1F, C1QTNF7, CR1, GPRC5D, INS-IGF2, MCEMP1, MUC5AC, ATP8B4, STMND1, ZNF831, WT1, ABCB5, TLR4, BNC2, HSF5, EMILIN2, MUC1, ELAPOR2, ATRNL1, SCARA5, IL1B, C1QC, TKTL1, CYSLTR2, CR1L, SHISA3, CXCL11, IKZF1, POU2AF1, PCDH18, POPDC1, HACD4, ACSS3, CXCL12, NIBAN3, ADAM23, RET, SNX20, BMPER, LYVE1, ZBTB16, EML5, CHRDL1, KCNA1, KCNMA1, PHLDA2, ARHGAP15, SYT4, PDE1A, TCF23, GBP5, DKK2, PI16, TRDN, TLR10, DSCAM, SEZ6L, PYHIN1, LEPR, CALN1, PIEZO2, SPRR1B, CCN5, WIPF1, ESPN, LAG3, VSIG4, TRIM61, ZCCHC12, CACNG8, SLC18A2, LILRA2, PCDHGA9, PLA2G10, ZAP70, SFRP1, PTGER3, NAV3, UNC79, PREX1, CGNL1, SYNPO2, ADGRE2, GRIK3, MS4A1, RAB44, AMY1A, SNAP91, P2RY13, GFI1, MYOZ3, SLC6A4, PIRT, CBLN1, LMNTD2, SIGLEC5, KLRK1, LRRN2, KLRB1, ZNF727, TIMD4, TNNT2, CALHM3, GAS7, SLC27A6, STAP1, SEMA3E, MAN1A1, LRRC4, PABPC1L2B, KLHL13, H2AC8, HAVCR2, P2RY14, TENT5C, CILP, ITGA9, CD84, SPARCL1, FCER1G, CHL1, ITGA8, MEDAG, PTF1A, CAVIN2, ACER1, THSD7A, CYP2W1, GBP4, SV2B, HLA-DQA1, PERM1, PYGO1, SLA, IL12RB1, SYNE1, BTLA, OTOR, PAX5, TRAPPC3L, CD101, GPC3, BMP5, PLN, LPAR3, TIPE3, RECK, ADGRL4, SIAH3, RASGRP2, TNFSF8, ASTN1, BRINP3, FLI1, SLC8A3, CCL11, TACR1, FHL1, AIM2, EBF1, ADAT3, CHODL, DTHD1, STARD8, ERVFRD-1, GPR174, PKHD1L1, AKAP12, INA, SH2D1A, MAP4K1, ZFP82, MROH2B, ADGRE1, CD79A, KRT75, TNFRSF8, COL19A1, ZCCHC24, FAM78A, LINGO3, IL12B, SIGLEC9, KCNJ5, PTPRO, CD8B, SIGLEC14, MGP, MPDZ, CHAT, SIRPA, MS4A4E, ST8SIA4, TMEM273, EPB41L3, SPRR3, CLEC4E, PTPRC, GLT1D1, AOC3, AVPR1A, PCDH9, AOX1, ENPP2, MAPK15, PNOC, LCE1E, TFF3, INSYN2B, OTP, LGALS12, SHE, CYTL1, RIPOR2, MYO1F, SLC5A8, KLHL6, DSE, PPM1E, CCL23, NLRP12, PHACTR1, HLA-DOA, AKAP7, OLR1, MTUS2, XCR1, IL10RA, FAM180B, ANOS1, BHLHE22, SLC17A7, MRAP, DRD4, PID1, IL7R, CSF2, TMEM170B, GUCY1A1, KLRG1, CCL2, ITPR2, ADRB2, EPS8L1, CLEC7A, SLC14A2, LILRB1, GIMAP5, MYRIP, AMPH, EFEMP1, GHR, KLRC4, FHL5, PDCD1LG2, C5AR1, CYYR1, KLK3, TWIST2, FNDC5, HRH2, GIMAP8, TRAF3IP3, KCNA3, CIDEA, GZMB, TAL1, CLEC4A, GFPT2, PNMA8A, LIN7A, LAPTM5, PNCK, CD247, CNR1, IL33R, NOXA1, TRARG1, F13A1, P2RY10, KLK10, PDCD1, CTLA4, CCR1, PDE7B, BICC1, ASPG, CD163, ADGRA2, PRPH, KCNQ5, TREML2, PILRA, FGF10, CRHBP, TXLNB, LCP2, GPR55, GLIPR1, DSCAML1, ANGPTL1, ITGB2, VPREB1, SIGLEC10, PREX2, ERG, TGFB2, IL9R, TLR8, ADRB3, PDE6G, FRRS1L, RHBDL1, LY6G6C, PTPN7, PTGFR, CLSTN2, LY86, C3, FGF7, ADORA3, ICAM3, MAL, SLC24A4, GPR20, PAX4, ADGRG3, DNAJC5B, AOAH, EBF2, SLC6A17, ROBO1, SCN3B, CCL5, P2RY12, CHRM4, HBG1, SORCS1, CDO1, H2BC18, APOL4, LY9, MAFB, SYNM, LILRB5, TBXT, TRIM7, PARVG, CCN4, PDE10A, ZDHHC15, PACSIN1, COL4A6, FCRL5, CR2, TNNI2, RUNX3, FCAR, CCR6, FBN1, ARHGAP25, EVI2B, GUCA2B, ADRA1A, PCDHGB4, KLHL4, CYP7B1, SLIT3, SDK1, CD93, TDRD6, OTX2, SLIT2, DOCK11, S100A7, PTGDR, HSD11B1, S1PR1, CLIC3, KCTD12, ARHGAP28, ABCA8, CLEC12B, PRSS55, ANKRD55, KIF19, AFF3, GRIA2, FPR1, FIBCD1, UNC13A, IL6, GNB4, GZMA, PSORS1C2, TAC1, GPR34, P2RX7, TLX1, GLIPR2, FMO1, TPBGL, SGCD, BLK, KLK7, CACNA1E, GAPT, MSLN, CD22, CDH18, FGR, TIPE2, TNR, VIPR2, SUSD5, SLAMF6, CXCR4, C1QA, OR2B6, KRTAP10-3, CRISPLD2, NTNG1, S100P, NEFL, SAMHD1, PLP1, CDH10, FCAMR, IFNG, SLC7A4, SP140, SLCO2B1, FCRLA, PCDHGA12, BAIAP2L2, IL33, SLC17A9, LMX1A, RGS7BP, PTPRD, ADCYAP1R1, LINGO2, CNTFR, AMPD1, PTCHD1, DOCK8, PLIN2, SAMD3, ZNF728, FCER1A, SELENOP, NLRC3, CD3E, CCR4, CNTNAP4, CD300E, PIK3R5, SYNE3, NSG2, DPPA3, OLFM1, CSF2RB, RBP7, TPSD1, OSBPL6, ARHGAP20, LRRC55, CD6, OR13J1, FAT4, LUM, IL1RAPL1, ANKRD33, CD48, CRACR2B, APOBEC1, CPA3, CLEC2L, GABRG2, DAAM2, ABCD2, CD300C, DPT, FEZF1, PALMD, OSM, SCN3A, CCL13, RASGRP4, XPNPEP2, OMD, KRTAP5-1, ZNF385D, PALM2AKAP2, KLRD1, SFRP4, FCRL3, SLC31A2, IGSF10, MMP16, FMO2, TM6SF1, ADD2, OLFML3, ZFPM2, MYLK, ST18, TMEM252, CCDC102B, KIFC2, ALK, PDGFRL, SLC6A15, THEMIS, AQP8, RHOH, CXCR6, CD80, ATP8B2, CD274, TLR7, ITM2A, CD180, RIMBP3, IKZF3, VWA3A, FIGN, CAPN8, CLEC5A, CASQ2, NFASC, ADA2, JAML, ST6GALNAC5, RAB3C, KLHL1, WNK3, LGALS9B, IL2RB, DCLK1, LPL, LPA, SELE, EOMES, SULT1C4, ICOS, SULT1C2, LILRB4, VGLL3, LGI2, TNC, ETNPPL, FAM163A, SLC4A11, GPM6A, PAPPA2, GBP1, CCR2, SCML4, HLA-DRB1, CNTN2, GNAO1, PECAM1, MGAT4C, ABCA9, CSF2RA, CEACAM21, APOLD1, ADCY1, PKP3, MMRN1, CCBE1, SYT15, TLR1, GIMAP4, CCNA1, FMN2, KBTBD8, AICDA, ZNF366, FAM180A, VCAN, CHRNA6, FREM1, TCEAL2, CALCRL, ARHGAP31, KCNIP1, HLA-DRB5, PRR7, HSPB7, PRSS33, GYPE, CD38, RGL1, ONECUT3, RERGL, TIGIT, SLC1A3, RAPGEFL1, RSPO1, STAB1, PTPRT, CMKLR1, PLPP3, TPO, AGTR1, LCN6, OLFML2B, LAMB4, ESR1, METTL24, BHMT2, VEGFD, CD53, LILRA1, SELL, JAKMIP1, GFRA1, ZPLD1, H2BC9, UTS2B, CYP2U1, AMTN, HLA-DRA, MSMB, MS4A6A, ZEB2, S100A8, MYCT1, F2RL2, ADAMTS18, KLHL14, PABPC5, SLC1A2, DOK2, GPR119, LBP, SLAMF8, GPR148, WFDC3, CLC, UGT2B17, MMP19, KCP, GABRA4, BIN2, SPESP1, SCX, SLC7A14, FGF2, PCDHGB5, ART4, EML1, NRROS, NR4A3, KCNK2, CD300A, VAT1L, RNF150, GABRB3, H4C5, MAP1LC3C, IGFBP5, FPR2, RHPN1, PENK, IGF1, PROK2, IL18RAP, RTN1, GLRA3, WDFY4, ARMH4, NEXN, ARHGEF15, GNGT2, LCP1, RETN, PABPC4L, ABRA, TMEM238, CLEC17A, CD300LG, PRSS35, MS4A4A, KCNN3, ATG9B, HEG1, JAM2, MAPK10, GUCY1A2, ADGRD1, TESPA1, FNDC1, SLFN12L, SLCO4A1, DLX6
